Gene lists read by software from the paper's tables and supplementary files (Rummagene). Names were converted to human gene symbols, whatever the organism studied; row order is not kept.

Genes (109): A2M, ABAT, ABCA3, ACHE, ACVR2A, ADCY7, ADCYAP1, ADRA1A, ADRA1B, AGTR2, ALB, ANK2, APLP1, AQP11, ASCL1, ASIC1, ASIC2, ASTN1, ATP1A3, ATP2B2, ATP6V1G2, BSN, BTBD9, C5AR1, CACNA1E, CACNA1I, CADPS, CAMK2A, CAMK2B, CATSPERG, CDK5R1, CHRM5, CHRNA6, CHRNB2, CITED1, CLIC5, CNIH2, CRH, DDC, DGCR6, DGKI, DRD2, DSCAML1, GABRA1, GABRA2, GABRR3, GJD2, GPR155, GPR37L1, GPR52, GRIA2, GRIN3A, KCNB2, KCNH7, KCNJ3, KCNT1, KCTD13, KLHL1, LRRC7, MAP1A, MAP1B, MAP2, MAP6, MAPT, MATN1, MC4R, MDGA1, MEF2C, MEIS1, MEIS2, MT3, MYO5A, NCAM1, NEFL, NEUROD1, NEUROD2, NR4A2, NRGN, NRP1, NRXN1, NTRK1, NTSR1, OPRM1, OTC, PAX6, PDE1A, PPFIA2, PRKN, RAB3A, RHOJ, SCN1A, SERINC1, SERPINA3, SHC3, SLC12A5, SLC17A8, SLC1A1, SLC24A3, SLC32A1, SLC6A5, SLIT2, SORCS2, SPTBN4, ST8SIA3, STING1, SYT9, TENM2, UNC79, UNCX
Column: mmc2.xlsx-Table_S1A-Hit_in_Query_List
Caption: to previously published hiPSCd neuron and human fetal brain gene expression profiles (Figure S1; **Table S1**)  Table S1. Results of the ToppGene Suite Analysis of GO Category Over-Representation among Genes More Than 8-fold Up- or Downregulated after the Generation of NPCs from iPSCs and 7 Weeks of Neuronal Differentiation of NPCs, Related to the Experimental ProceduresResults of the ToppGene Suite analysis of GO category over-representation among genes more than 8-fold upregulated after generation of NPCs from iPSCs and 7 weeks of neuronal differentiation of NPCs (2106 genes). Results of the ToppGene Suite analysis of GO category over-representation among genes more than 8-fold downregulated after generation of NPCs from iPSCs and 7 weeks of neuronal differentiation of NPCs (2105 genes)

Genes (152): ABAT, ABCA3, ACHE, ACVR2A, ADCY7, ADCY8, ADCYAP1, ADRA1A, ADRA1B, AGTR2, ALB, ALOX5AP, AMPH, ANK2, APBA1, APBB1, APLP1, AQP11, ARRDC3, ASCL1, ASIC1, ASIC2, ATP2B2, BCL2, BRS3, BSN, BTBD9, CACNA1C, CACNA1I, CAMK2B, CATSPERG, CDH8, CDK5R1, CHAT, CHRNA6, CHRNB2, CITED1, CLIC5, CNIH2, CPNE6, CRHR1, CTNNA2, CYP1A1, DGCR6, DOC2B, DRD1, DSCAML1, EPHA10, FZD1, GABBR2, GABRA1, GABRA3, GABRA6, GABRB1, GABRR3, GJD2, GLRA1, GPR37L1, GPR52, GPR88, GRIA1, GRIK1, HCN2, IL17D, ITGA8, KCNA2, KCNB2, KCNH7, KCNJ5, KCNT1, KCTD16, KLHL1, LHX2, LRP1B, LRRC7, MAP1A, MAP1B, MAP2, MAP6, MAPT, MATN1, MC4R, MDGA1, MEF2C, MEIS1, MEIS2, MT3, MYT1, NCAM1, NCAM2, NEFL, NEURL1, NEUROD4, NFIA, NFIX, NKX2-2, NLGN3, NOG, NPAS4, NPPA, NPR3, NR4A2, NRCAM, NRGN, NRP1, NRXN1, NRXN2, NSF, NTRK1, OPRM1, P2RX6, PALM, PAX6, PCDH19, PDE1C, PLCL1, PLSCR5, PPFIA2, PRKN, PROX1, RAB3A, SCN1A, SCN2A, SCN2B, SERINC1, SHANK1, SHC3, SKOR2, SLC12A5, SLC17A8, SLC18A3, SLC1A1, SLC1A3, SLC24A3, SLC24A4, SLC32A1, SLC7A14, SLIT2, SLITRK1, SORCS2, SOX14, SPTBN4, ST8SIA1, SYNGR1, SYNJ1, SYNPR, SYT13, SYT7, SYT9, TENM2, UNCX, VWC2L
Column: mmc2.xlsx-Table_S1A-Unnamed_11

Genes (187): ACHE, ACVR2A, ADCY8, ADCYAP1, ADRA1A, ADRA1B, AGTR2, ALB, ANK2, APBA1, APBB1, APLP1, ASCL1, ASIC1, ASIC2, ATP1A3, ATP1B1, ATP2B2, BCL2, BTBD9, C5AR1, CACNA1C, CACNA1D, CACNA1E, CACNA1I, CADPS, CAMK2A, CAMK2B, CBFA2T3, CBLN1, CDH11, CDK5R1, CEND1, CHRM1, CHRM5, CHRNA4, CHRNA6, CHRNB2, CITED1, CLIC5, CNGA3, CNIH2, CNR1, CNTN4, CPE, CPLX3, CRH, CRHBP, CRHR1, CTNNA2, DACT3, DCX, DDC, DGKI, DMGDH, DNM3, DOC2B, DPP6, DRD1, DRD2, DSCAML1, EMX2, EPHA3, EPS8, FZD1, GABBR2, GABRA1, GABRA2, GABRA4, GABRA6, GABRB1, GABRB2, GABRR3, GAD1, GFRAL, GJD2, GLRA2, GNG2, GPR149, GPR37L1, GPRIN1, GRIA2, GRIK2, GRIN3A, HCN2, HS6ST2, HTR3B, ISLR2, ITGA8, KCNA3, KCNH7, KCNJ6, KCNT1, KCTD16, KIDINS220, KLHL1, LRFN2, LRP1B, LRRC26, MAP1A, MAP1B, MAP2, MAP6, MAPT, MATN1, MC4R, MDGA1, MEF2C, MEIS1, MEIS2, MT3, MYH7, MYO5A, NBL1, NCAM1, NDP, NEURL1, NEUROD1, NEUROD2, NFIX, NKX2-2, NKX6-1, NLGN3, NOG, NPNT, NPR3, NR4A2, NRCAM, NRP1, NRXN3, NTRK1, NTRK2, NTSR1, OPN1SW, OPRL1, OPRM1, OTC, P2RX6, PAK3, PALM, PAX3, PAX6, PCDH10, PCDH19, PDE1A, PDE1B, PDE4B, PIRT, PLSCR5, PNOC, PPFIA2, PRKCE, PRKN, RASGRF1, RELN, RHOJ, SCN1A, SCN2A, SCN2B, SCN3A, SCN7A, SERINC1, SHC3, SHISA7, SKOR2, SLC12A5, SLC17A8, SLC18A3, SLC1A1, SLC1A2, SLC24A3, SLC24A4, SLC32A1, SLIT2, SLITRK1, SNPH, SOX14, SPTBN4, ST8SIA4, STING1, SYNJ1, SYT1, SYT9, TENM2, UNC79, VWC2L, ZFHX3
Column: mmc2.xlsx-Table_S1A-Unnamed_12

Genes (206): ACHE, ACVR2A, ADCY7, ADCYAP1, ADRA1A, ADRA1B, AGTR2, ALB, ALDH5A1, ANK2, APBA1, APBA2, APBB1, APLP1, AQP11, ARRB1, ARRDC3, ASCL1, ASIC1, ASIC2, ATP1A3, ATP1B1, ATP2B2, ATP2B3, ATP6V0D2, BCL2, BTBD9, CACNA1C, CACNA1D, CACNA1E, CACNA1I, CADM3, CADPS, CALB2, CAMK2A, CDK5R1, CDK5R2, CEND1, CHRM5, CHRNA2, CHRNA4, CHRNA6, CHRNB2, CITED1, CLCN4, CLIC5, CNIH2, CNTN4, CPNE5, CPNE6, CRH, CRHBP, CRHR1, DDC, DGKI, DLG2, DLL4, DOC2B, DRD1, DRD5, DSCAML1, ENPP3, EPHA5, FZD1, GABRA1, GABRA2, GABRA3, GABRA6, GABRB2, GABRG2, GABRR3, GAD1, GAD2, GFRAL, GJD2, GLRA1, GLRB, GPR37L1, GPR52, GRIA4, GRIK3, GRIN1, GRIN3A, HCN2, HPCA, HTR3B, IQSEC3, ISLR2, ITGA8, KALRN, KCNA4, KCNB2, KCNJ9, KCNK10, KCNT1, KCTD16, KIDINS220, LGR5, LHFPL5, LRFN2, LRRC26, LRRC7, MAP2, MAP6, MAPT, MC4R, MDGA1, MEF2C, MEIS1, MEIS2, MLLT3, MT3, MYH7, MYO5A, NALCN, NCAM1, NCAM2, NDP, NEFL, NEURL1, NEUROD1, NEUROD2, NEUROD4, NKX2-2, NKX6-1, NLGN3, NOG, NPAS4, NPPA, NPR3, NR4A2, NRCAM, NRN1, NRP1, NRXN1, NRXN3, NTRK1, NTRK2, NTSR1, OMG, OPN1SW, OPRL1, OPRM1, PAX2, PAX3, PAX6, PAX7, PCDH10, PCDH19, PCP4, PDE11A, PDE1B, PDE1C, PDE4D, PIK3R1, PLSCR5, PLXNA2, PNCK, POU4F2, PRKCE, PRKN, PTCHD1, PTGDS, RELN, RGCC, SCN1A, SCN2A, SCN2B, SCN3A, SEPTIN5, SEZ6, SHANK1, SHC3, SHH, SIRT2, SKOR2, SLC12A5, SLC17A8, SLC1A2, SLC1A3, SLC24A3, SLC24A4, SLC32A1, SLC6A5, SLC7A14, SLIT1, SLITRK1, SLITRK6, SOX14, SOX6, SPARCL1, SPOCK1, SPTBN4, ST8SIA2, STING1, SYBU, SYNGR1, SYNJ1, SYP, SYT7, SYT9, TENM2, TENM4, TH, TTC9B, ZFHX3
Column: mmc2.xlsx-Table_S1A-Unnamed_13

Genes (229): ABCB11, ABCD2, ACHE, ACVR2A, ADCY8, ADCYAP1, ADRA1A, ADRA1B, AGTR2, ALB, AMPH, ANK2, APBA2, APBB1, APLP1, AQP11, AQP8, ARRB1, ASCL1, ASIC1, ASIC2, ATP1A3, ATP1B1, ATP2B2, ATP6V1B1, BCL2, BSN, BTBD9, CACNA1C, CACNA1D, CACNA1E, CACNA1I, CACNG1, CACNG3, CADM3, CADPS, CALB2, CALY, CAMK2A, CAMK2B, CARTPT, CATSPERG, CBLN1, CDK5R1, CDK5R2, CHAT, CHRM1, CHRM5, CHRNA2, CHRNA4, CHRNA6, CHRNB2, CITED1, CLCN4, CLIC5, CLSTN3, CNGB1, CNIH2, CNR1, CNTN5, CPEB3, CPEB4, CPLX3, CPNE5, CRH, CRHBP, CRHR1, DCX, DDC, DGKI, DLG2, DLL4, DNM3, DOC2B, DRD1, DRD2, DRGX, DSCAML1, EMX2, EPHA8, ESAM, EVI5L, FLRT1, FZD1, GABRA1, GABRA2, GABRA3, GABRA4, GABRG2, GAD2, GLRA2, GLRA3, GNG2, GPR21, GPR52, GPR88, GRID1, GRIK1, GRIK4, GRIN1, GRIN2B, GRIN3A, GSX1, HCN2, HPCA, HRH1, IL33, ISLR2, ITGA8, KCNA6, KCNB2, KCNK4, KCNMB2, KCNT1, KCTD16, KIDINS220, LGR5, LHX5, LRRC7, MAPK11, MAPK8IP2, MAPT, MC4R, MCF2, MDGA1, MEF2C, MEIS1, MEIS2, MT3, MYH7, MYO5A, MYT1, NCAM1, NEFL, NEURL1, NEUROD1, NEUROD2, NFASC, NFIX, NKX2-2, NKX6-1, NLGN3, NME5, NOG, NPAS4, NPPA, NPR3, NRCAM, NRG3, NRGN, NRP1, NRXN1, NRXN2, NSF, NTRK1, NTRK2, NTSR1, OMG, OPN1SW, OPRL1, OPRM1, PAK3, PALM, PAX2, PAX3, PAX6, PAX7, PCDH10, PCDH19, PCDH8, PCP4, PDE10A, PDE1B, PDE4B, PLXNA4, PMP2, PPFIA2, PRKN, PROX1, PTCHD1, PTGDS, PTGER3, PTPRM, RAB3A, RELN, SCN1A, SCN2A, SCN2B, SCN3A, SCN7A, SEPTIN5, SERINC1, SEZ6, SHANK1, SHC3, SHH, SHISA7, SIX3, SLC12A5, SLC17A8, SLC1A3, SLC1A4, SLC24A3, SLC24A4, SLC32A1, SLC6A1, SLC7A14, SLIT2, SLITRK1, SLITRK6, SNAP25, SNPH, SOX14, SPTBN4, STING1, SYNGR1, SYNJ1, SYT1, SYT7, TAL1, TENM2, TLX3, TMEM163, TNR, UNCX, UTS2, VAMP2, ZFHX3, ZNF467
Column: mmc2.xlsx-Table_S1A-Unnamed_14

Genes (239): ABCB11, ACHE, ACVR2A, ADCY7, ADCY8, ADCYAP1, ADRA1A, ADRA1B, AGTR2, AKAP6, ALK, ANK2, APBA1, APBB1, AQP11, ARRB1, ARRDC3, ASCL1, ASIC1, ASTN1, ATAT1, ATP1A3, ATP1B1, ATP2B2, ATP2B3, ATP6V0D2, ATP6V1B1, BCL2, BEGAIN, BLK, BSN, BTBD9, CACNA1C, CACNA1D, CACNA1E, CACNA1I, CACNG1, CACNG2, CADM2, CADPS, CALB2, CALY, CAMK2A, CAMK2B, CARTPT, CASQ2, CBLN1, CD8A, CDK5R1, CDK5R2, CEND1, CHRM1, CHRM2, CHRM5, CHRNA2, CHRNA4, CHRNA6, CHRNB2, CILP, CITED1, CLIC5, CNGA3, CNGB1, CNIH2, CNTFR, CNTN2, CNTN4, CPLX2, CPLX3, CPNE5, CRH, CRHR1, CTNND2, CX3CL1, DBX1, DLG2, DMGDH, DMRTA2, DOC2B, DPP6, DRD1, DRD2, DRD5, DSCAM, DSCAML1, ENPP2, EPHA3, EPHB1, EPS8, ERBB4, ERC2, ESAM, FABP7, FZD1, GABRA1, GABRA3, GABRA4, GABRA6, GABRB1, GABRR3, GAD1, GLRA1, GLRB, GPR37L1, GPR88, GRIA1, GRIK1, GRIN1, GRIN2B, GRIN2C, GRM3, GRP, HCN2, HRH1, IGF1, ISLR2, ITGA8, KAT2B, KCNB1, KCNT1, KIDINS220, KLHL1, LBX1, LDLRAD4, LGR5, LHX5, LRRC4C, LRRC7, MAPT, MATN1, MC4R, MCF2, MDGA1, MEF2C, MEIS1, MEIS2, MGAT3, MT3, MYH7, MYO5A, MYT1, NALCN, NBL1, NDP, NEUROD1, NEUROD2, NEUROD4, NEUROG1, NFASC, NFIX, NGB, NKX6-1, NLGN3, NPPA, NPR3, NR4A2, NRG1, NRP1, NRXN1, NRXN3, NTN1, NTRK1, NTRK2, NTSR1, OPCML, OPRM1, PALM, PAX1, PAX2, PAX6, PAX7, PBX3, PCDH19, PCP4, PDE11A, PDE4D, PITX2, PLXNA4, PLXNC1, POU3F2, POU4F1, PPARGC1A, PPFIA2, PRKCE, PRKN, PROX1, PTCHD1, PTGDS, PTGER3, PTPRO, PTPRQ, RAB3A, RBP4, RELN, RGCC, ROBO2, RPE65, RSPO2, SCN1A, SCN2A, SCN3A, SCN9A, SHANK1, SHC3, SKOR2, SLC12A5, SLC16A6, SLC17A8, SLC1A1, SLC1A4, SLC24A3, SLC24A4, SLC43A2, SLC4A10, SLC6A11, SLC7A14, SLIT2, SLITRK1, SNCA, SPARCL1, SPTBN4, SYNJ1, SYNPR, SYT1, SYT4, SYT7, SYT9, TAC1, TENM2, TH, TIGIT, UNC5C, UNC79, VAMP2, WNT4, WNT7A, ZEB2, ZFHX3, ZNF467
Column: mmc2.xlsx-Table_S1A-Unnamed_15

Genes (256): ABCB11, ABCC9, ACHE, ACVR2A, ADCY7, ADCY8, ADCYAP1, ADRA1A, ADRA1B, AGTR2, AKAP6, ALB, ALK, AMPH, ANK2, APBA1, APBB1, APLP1, AQP11, AQP8, ARRB1, ASCL1, ASIC1, ATP1A3, ATP1B1, ATP2B2, ATP2B3, ATP6V0D2, ATP6V1B1, ATP6V1G2, BCL2, BEND6, BHLHE22, BLK, BTBD9, CACNA1C, CACNA1D, CACNA1E, CACNA1I, CACNG1, CACNG3, CACNG4, CADPS, CAMK2B, CARTPT, CASQ2, CATSPERG, CBLN1, CDH11, CDK5R1, CDK5R2, CDKN2C, CEND1, CHL1, CHRM1, CHRM2, CHRM5, CHRNA4, CHRNA6, CHRNB2, CHRNB3, CITED1, CLCN4, CLIC5, CLSTN3, CNGA3, CNGB1, CNIH2, CNR1, CNTN4, CPLX1, CPLX3, CRH, CRHBP, CRHR1, CX3CL1, DACT3, DBX1, DCC, DCX, DDC, DGKI, DLL4, DOC2B, DPP6, DRD1, DRD2, DRGX, DSCAML1, ENPP3, EPHA3, EPHB3, EPS8, ERBB4, FABP7, FAIM2, FZD1, GABBR2, GABRA1, GABRA2, GABRA4, GABRA6, GABRB1, GABRB2, GAD2, GLRA3, GLRB, GPR158, GPR37L1, GPRIN1, GRIA2, GRIK1, GRIK2, GRIN1, GRM5, GRM7, HCN2, HCRT, HES5, HTR2A, HTR3B, IGF1, IRX3, ISLR2, ITGA8, KCNA2, KCNC1, KCNK9, KCNQ3, KCNT1, KIDINS220, KLHL1, LGR5, LHX1, LHX5, LMTK1, LRRC26, LRRC7, LRRTM2, LSAMP, MAPK10, MATN1, MC4R, MDGA1, MEF2C, MEIS1, MEIS2, MMP28, MT3, MTTP, MYH7, MYO5A, MYT1, NBL1, NCAM1, NEFL, NEURL1, NEUROD1, NEUROD4, NEUROD6, NEUROG1, NFIA, NFIX, NKX2-2, NKX6-1, NLGN3, NOG, NPAS4, NPPA, NPR3, NRCAM, NRG1, NRP1, NRXN1, NRXN2, NRXN3, NSF, NTRK1, NTRK2, NTSR1, OMG, OPRL1, OPRM1, P2RX6, PAK3, PAX2, PAX3, PAX6, PAX7, PCDH10, PCDH7, PDE1B, PDE7B, PDZD7, POU3F2, POU3F3, POU4F1, PPARG, PRKN, PRRX1, PTCHD1, PTGER3, RAB3A, RASGRF1, RELN, RFX4, RGCC, RIMS1, ROBO2, RPE65, S100B, SCN1A, SCN2A, SCN2B, SCN3B, SCN7A, SCN9A, SEPTIN5, SERINC1, SHANK1, SHC3, SHH, SKOR2, SLC12A5, SLC17A8, SLC1A1, SLC1A2, SLC24A3, SLC24A4, SLC32A1, SLC45A2, SLC4A10, SLC5A1, SLC6A1, SLIT1, SLIT2, SLITRK1, SNAP91, SNTG1, SOX14, SOX18, SPTBN4, STING1, STX1B, STXBP1, SYT1, SYT13, SYT5, SYT7, TENM2, TENM4, UNC13C, UNCX, VHLL, WLS, ZFHX3
Column: mmc2.xlsx-Table_S1A-Unnamed_16

Genes (249): ABCB11, ABCC9, ACHE, ACVR2A, ADCY7, ADCY8, ADCYAP1, ADRA1A, ADRA1B, AGTR2, AMPH, ANK2, APBA1, APBB1, APLP1, APOD, AQP11, AQP8, ARRB1, ARRDC3, ASCL1, ATP1A3, ATP1B1, ATP2B2, ATP2B3, ATP6V0D2, ATP6V1G2, BCL2, BEGAIN, BEND6, BLK, BTLA, C5AR1, CACNA1D, CACNA1E, CACNA1I, CACNG2, CADPS, CASQ2, CDK5R1, CDK5R2, CEND1, CHRM1, CHRM2, CHRM5, CHRNA2, CHRNA4, CHRNB2, CHRNB3, CITED1, CLIC5, CNGA3, CNIH2, CNR1, CNTN2, CNTN4, CPEB3, CPLX3, CPNE5, CRH, CRHBP, CRHR1, CTSS, DACT3, DCX, DLG2, DLL4, DNM3, DPP6, DRD1, DRD2, DRD5, DSCAML1, ELAPOR1, ENC1, ENPP2, EPHA6, EPHB1, ERC2, FAIM2, FEV, FGF1, FGF14, FGF17, FZD1, GABBR2, GABRA2, GABRA3, GABRA6, GABRB1, GABRB2, GABRG2, GABRR3, GAD1, GLRA1, GPR158, GPR52, GRIA4, GRIK2, GRIK3, GRIN3A, HCN2, HTR3B, IRX1, IRX5, ISLR2, ITGA8, KCNB1, KCNC2, KCNK10, KCNK4, KCNMB2, KCNT1, KIDINS220, KLHL1, LHX1, LHX5, LRRC4C, LRRC7, MAPK10, MAPK11, MDGA2, MEF2C, MEIS1, MLN, MSTN, MYH7, MYO5A, MYT1, NAPB, NBL1, NCAM1, NCS1, NDP, NEFL, NEURL1, NEUROD1, NEUROD2, NEUROG1, NFIA, NFIX, NGB, NKX2-2, NKX6-1, NLGN3, NME5, NOG, NPPA, NPR3, NR2E1, NR2F1, NR4A2, NRCAM, NRGN, NRN1, NRP1, NRXN1, NRXN2, NSF, NTM, NTRK1, NTRK2, NTSR1, OMG, OPCML, OPRL1, OPRM1, PAK3, PALM, PAX2, PAX3, PAX5, PAX6, PCDH8, PDE10A, PDE4B, PDE4D, PIK3R3, PITX2, PLXNA4, PODN, POU3F2, POU3F3, POU4F1, PPFIA2, PRKN, PROX1, PTGDS, PTGER3, PTPRN2, RAB3A, RBM24, RELN, RFX4, RGCC, RIMS1, SCN1A, SCN2A, SCN3A, SCN9A, SEPTIN5, SERINC1, SEZ6, SHANK1, SHC3, SHH, SLC12A5, SLC17A8, SLC1A1, SLC1A2, SLC1A3, SLC24A3, SLC24A4, SLC32A1, SLC6A1, SLC6A5, SLC7A14, SLCO1C1, SLIT1, SLIT2, SLITRK1, SLITRK6, SNAP25, SNCA, SOX1, SPTBN4, STXBP1, SYNGR1, SYNJ1, SYT13, SYT16, SYT7, SYT9, TAC1, TAL1, TENM2, TIGIT, TLX3, TMC2, TRH, UCN, ULK2, UTS2, VWC2, VWC2L, WLS, WNT4, WNT7A, ZEB2
Column: mmc2.xlsx-Table_S1A-Unnamed_17

Genes (284): ABCB11, ABCC9, ACVR2A, ADCY8, ADCYAP1, ADRA1A, ADRA1B, AGTR2, ALB, AMPH, ANK2, ANXA2R, APBA2, APBB1, APLP1, AQP11, ARK2C, ARRB1, ASCL1, ATP1A3, ATP1B1, ATP2B2, ATP2B3, ATP6V0D2, BAIAP3, BCL2, BEND6, BLK, BTBD9, C1QTNF4, C5AR1, CACNA1C, CACNA1E, CACNA1I, CACNG1, CACNG3, CACNG4, CAMK2A, CAMK2B, CASQ2, CATSPERG, CBLN1, CD274, CDH8, CDK5R1, CDK5R2, CEND1, CGA, CHRM1, CHRM2, CHRM5, CHRNA2, CHRNA4, CHRNA6, CHRNB2, CHRNB3, CITED1, CLIC5, CNIH2, CNR1, CNTFR, CNTN3, CNTN5, CRH, CRHBP, CRHR1, CTNND2, DACH1, DACT3, DBX1, DCLK2, DCX, DDC, DGKI, DOC2B, DPP6, DRD1, DRD2, DRD5, DSCAM, DSCAML1, EGR3, ENC1, EPHA5, EPHB1, EPHB3, FAIM2, FGF17, FGF9, FXYD6, FZD1, GAB2, GABRA1, GABRA3, GABRA4, GABRB2, GABRG1, GABRG2, GABRR3, GAD1, GATA3, GLRA1, GNG2, GPR149, GPR158, GPRIN1, GRIA1, GRID1, GRIK1, GRIK2, GRIK4, GRIN2B, GRIN3A, GRM1, GRM7, HCN2, HCRTR1, HRH1, IRX3, ISLR2, ITGA8, KAT2B, KCNC1, KCNC4, KCNH3, KCNIP1, KCNK10, KCNMB2, KCNT1, KCTD16, KIDINS220, KLHL1, LBX1, LHX1, LHX2, LHX5, LMX1A, LRFN2, LRRC26, LRRC4C, LRRC7, LRRN3, MEF2C, MEIS2, MLLT3, MT3, MUC20, MYH7, MYO5A, MYT1, NALCN, NAPB, NCALD, NDP, NEFL, NEURL1, NEUROD1, NEUROD2, NEUROD4, NEUROG1, NFIA, NFIX, NKX2-2, NKX6-1, NLGN3, NME5, NNAT, NPAS3, NPNT, NPPA, NPR3, NRCAM, NRGN, NRP1, NRXN1, NSF, NSG2, NTN1, NTRK1, NTRK2, NTSR1, OMG, OPN1SW, OPRL1, OPRM1, PALM, PAX2, PAX3, PAX5, PAX6, PAX7, PCDH15, PCDH7, PCDH9, PCLO, PDE11A, PDE1C, PDE4D, PGM5, PID1, PIK3R3, PIRT, PLCB1, PNOC, POU3F2, POU3F3, POU4F1, POU4F2, PPFIA2, PRKN, PROX1, PTCHD1, PTGDS, PTGER3, PTPN5, RAB3A, RASGRF1, RBP4, RELN, RFX4, RGCC, RIMS1, ROBO2, S100B, SCG2, SCN1A, SCN2A, SCN2B, SCN3B, SCN7A, SEMA3E, SEPTIN5, SERINC1, SEZ6L, SHANK1, SHC3, SHH, SHISA7, SIRT2, SIX3, SKOR2, SLC12A5, SLC16A6, SLC17A8, SLC1A2, SLC1A3, SLC24A4, SLC43A2, SLC6A1, SLC6A11, SLC6A5, SLC6A7, SLC7A14, SLIT2, SLITRK1, SMARCD3, SNAP25, SNCA, SNPH, SORCS2, SOX1, SPTBN4, STING1, STX1B, STXBP1, SV2B, SYNGR1, SYNJ1, SYT7, TAC1, TENM2, TLR9, TLX3, TNR, TRPM8, UCN, UTS2, VAMP2, VWC2L, WNT4, WNT7B, ZEB2, ZFHX3, ZNF467
Column: mmc2.xlsx-Table_S1A-Unnamed_18

Genes (282): ABCB11, ABCC9, ACVR2A, ADCY7, ADCYAP1, ADRA1B, AGTR2, AKAP6, AKR1C1, ALK, ANK2, ANKS1B, APBA1, APBB1, APLP1, AQP8, ARRB1, ARRDC3, ASTN1, ATP1A3, ATP1B1, ATP2B3, ATP6V0D2, ATP6V1B1, ATXN1, BAIAP3, BCL2, BEND6, BLK, BMP8A, BRS3, BSN, BTBD9, C2CD4A, C5AR1, CACNA1C, CACNA1D, CACNA1I, CACNG1, CACNG2, CACNG3, CADPS, CALB2, CAMK2A, CAMK2B, CASQ2, CBLN1, CD274, CD8A, CDH13, CDH7, CDK5R1, CDK5R2, CHAT, CHRM2, CHRM5, CHRNA2, CHRNA4, CHRNA6, CHRNB2, CITED1, CLIC5, CNIH2, CNR1, CNTN2, CNTN4, CPE, CPNE5, CRH, CRHBP, CRHR1, CX3CL1, DACT3, DCC, DDN, DGKI, DLK1, DLL3, DMRTA2, DNM3, DRD1, DRD2, DRD5, DSCAML1, ELAPOR1, EMX2, ENC1, EPHB1, EPS8, ERC2, FAT4, FSCN2, FZD1, GABRA2, GABRA4, GABRA6, GABRG1, GABRG2, GABRR3, GAD2, GLRA1, GPR158, GPR21, GPR52, GRIA2, GRIK1, GRIK2, GRIN1, GRIN2B, GRIN3A, GRM3, GRM7, GSG1L, GSX1, H2AC15, HCN2, HCRTR1, HCRTR2, HTR2A, IRX1, IRX3, ISLR2, ITGA8, KCNA2, KCNB2, KCNC2, KCND3, KCNIP1, KCNIP4, KCNMA1, KCNMB2, KCNT1, KCTD16, LBX1, LHX1, LHX2, LHX5, LHX9, LMTK1, LRFN2, LRRC4C, LRRC7, LRRTM2, MARCHF4, MDGA2, MEF2C, MEIS1, MLIP, MLLT3, MT3, MTTP, MYH7, MYO5A, MYT1, NALCN, NAPB, NEFL, NEURL1, NEUROD1, NEUROD2, NEUROD4, NFIX, NKX2-2, NKX6-1, NLGN3, NNAT, NOG, NPPA, NR4A2, NRCAM, NRGN, NRP1, NRXN1, NRXN3, NSG1, NTN1, NTRK1, NTRK2, NTSR1, OMG, OPRL1, OPRM1, PALM, PAX2, PAX3, PAX5, PAX6, PAX7, PBX3, PCDH8, PDE10A, PDE1B, PID1, PIK3R3, PITPNM2, PLCB1, PLCL1, PLXNA4, POU3F3, POU4F1, POU4F2, PPARG, PPARGC1A, PPFIA2, PRKN, PROX1, PTGER3, RAB3A, RAB3C, RAPGEF4, RASGRF1, RBFOX1, RBP4, RELN, RFX4, RGCC, RIMS1, ROBO2, RSPO2, S1PR1, SCN3A, SCN9A, SEMA3E, SEPTIN5, SERINC1, SEZ6, SHANK1, SHC3, SHH, SLC12A5, SLC16A6, SLC18A3, SLC1A1, SLC1A3, SLC1A4, SLC24A4, SLC32A1, SLC6A1, SLC6A11, SLC6A5, SLC8A1, SLIT1, SLIT2, SLITRK1, SLITRK6, SMARCD3, SNAP25, SNAP91, SNCA, SNCB, SNCG, SNPH, SOX1, SOX6, SPTBN4, SRPX2, STOML1, STXBP1, SYN1, SYNGR1, SYP, SYT1, SYT9, TAC1, TBX2, TENM2, TENM4, TGFB2, TH, TMC2, TNR, TRH, TUBB4A, UNC5C, UNC79, UNCX, VAX2, VGF, VHLL, VWC2L, WNT4, WNT7A
Column: mmc2.xlsx-Table_S1A-Unnamed_19

Genes (286): ABCC9, ADCY8, ADCYAP1, ADRA1A, ADRA1B, AGTR2, AHNAK2, AKAP6, AKR1C2, ALB, AMPH, ANK2, ANXA2R, APBA1, APBA2, APBB1, APC2, APLP1, APOD, AQP8, ARRB1, ARRDC3, ASCL1, ASIC4, ASTN1, ATP1A3, ATP1B1, ATP2B2, ATP6V0D2, ATP6V1B1, BCL2, BEGAIN, BHLHE22, BLK, BTBD9, C5AR1, CACNA1C, CACNA1D, CACNA1E, CACNA1I, CACNG2, CACNG3, CACNG4, CADM3, CADPS, CAMK2A, CAMK2B, CARTPT, CASQ2, CBLN1, CD274, CDH13, CDH8, CDK5R1, CDK5R2, CDKN2C, CGA, CHAT, CHRM5, CHRNA2, CHRNA4, CHRNB2, CHRNB3, CITED1, CLSTN3, CNGB1, CNIH2, CNR1, CNTFR, CNTN1, CNTNAP4, CPLX2, CPNE5, CPNE6, CRH, CRHR1, CTNNA2, CXCR4, DBX1, DCC, DDC, DGKI, DLL4, DMRTA2, DNM3, DRD1, DRD2, DRD5, ELAPOR1, ENC1, EPHA3, EPHA5, EPHB3, ERBB4, ERC2, FAT4, FXYD6, GABRA1, GABRA6, GABRB1, GABRB2, GABRG2, GABRG3, GABRR3, GAP43, GATA3, GCNT3, GLRA2, GLRB, GNAO1, GOLGA7B, GPR149, GPR37L1, GPR88, GPRIN1, GRIA1, GRIA4, GRIK1, GRIK2, GRIN1, GRIN2B, GRM1, GRM3, GRM7, GSX1, HCN2, HCRTR1, HCRTR2, HPCA, HTR2A, IGF1, INPP4B, IRX1, IRX3, ISLR2, ITGA8, KALRN, KCNA2, KCNA3, KCNB1, KCNB2, KCNF1, KCNIP1, KCNIP4, KCNJ6, KCNK10, KCNQ3, KCNT1, KIDINS220, KIF26B, LBX1, LGI1, LHX1, LHX2, LHX5, LMTK1, LRFN2, LRRC26, LRRC7, LRRTM1, MAPK8IP2, MEF2C, MEIS2, MLLT3, MSTN, MT3, MTSS1, MYH7, MYO5A, NALCN, NCAM1, NEFL, NEURL1, NEUROD1, NEUROD2, NHLH1, NKX2-2, NKX6-1, NLGN3, NNAT, NOG, NPR3, NR2E1, NR4A3, NRCAM, NRGN, NRP1, NRXN1, NTN1, NTRK1, NTRK2, NTSR1, OMG, OPRL1, OPRM1, PALM, PAX1, PAX2, PAX3, PAX5, PAX6, PAX7, PCDH9, PCP4, PDE4B, PDE4D, PIK3R3, PITX2, PLA2G5, PLCH2, PLXNA2, PPARGC1A, PPP2R5B, PRKCE, PRKN, PTGER3, PTPRO, PTPRQ, RAB27B, RAB3A, RAPGEF4, RBFOX1, RELN, RETREG1, RGCC, RIMS1, ROBO2, RPH3A, RYR3, S100B, S1PR1, SCN1A, SCN7A, SCUBE2, SEPTIN5, SERINC1, SEZ6, SHANK1, SHC3, SHH, SLC10A5, SLC17A8, SLC1A2, SLC1A3, SLC1A4, SLC24A4, SLC30A8, SLC32A1, SLC5A7, SLC6A7, SLCO1C1, SLIT2, SLITRK1, SMPD3, SNAP25, SNAP91, SNCA, SNCB, SNPH, SORCS2, SORCS3, SOX1, SOX14, SOX18, SPTBN4, STX1B, SVOP, SYNJ1, SYP, SYT1, SYT16, TENM4, TFAP2A, TGFB2, TH, TLR9, TRPM8, UCN, UNC13C, UNCX, UTS2, VAX2, WNT4, WNT7A, ZEB2, ZFHX3
Column: mmc2.xlsx-Table_S1A-Unnamed_20

Genes (293): ABCB11, ADCYAP1, ADRA1A, ADRA1B, AGTR2, AKAP6, ALK, APBA1, APBB1, APLP1, APOD, ARHGDIG, ARRB1, ARRDC3, ATAT1, ATP1A3, ATP1B1, ATP2B2, ATP2B3, ATP6V0D2, ATP6V1B1, ATP6V1G2, BCAN, BCL2, BEND6, BHLHE22, BSN, C2CD4A, C5AR1, CACNA1C, CACNA1D, CACNA1E, CACNA1I, CACNG2, CACNG3, CACNG4, CADPS, CAMK2B, CARTPT, CASQ2, CBLN1, CD274, CDH10, CDH7, CDH8, CDK5R1, CDKN2D, CEND1, CGA, CHRM1, CHRNA2, CHRNA4, CHRNA6, CHRNB2, CHRNB3, CITED1, CLCN4, CLIC5, CNGA3, CNGB1, CNR1, CNTFR, CNTN1, CNTN2, CNTN4, CNTNAP4, COL3A1, CPLX1, CPLX3, CPNE5, CRHR1, CTNNA2, CTNND2, CYP2E1, CYP4A11, DACT3, DBX1, DCX, DDC, DDN, DGKI, DLG2, DLL3, DNM3, DOC2B, DRD1, DRD2, DRD5, DRGX, EMX2, ENC1, EPHA5, EPHB1, EPHB3, ERBB4, FEV, FGF1, FGF13, FXYD6, FZD1, GABBR2, GABRA2, GABRB1, GABRB2, GABRG2, GABRG3, GABRR1, GABRR3, GDPD5, GFRAL, GLRA1, GLRB, GPM6A, GPR101, GPR21, GRIA1, GRIK2, GRIK3, GRIN1, GRIN2B, GRIN2C, GRIN3A, GRM3, GRM7, HCN2, HCRTR1, HCRTR2, HPCA, HTR1E, INPP4B, INSM1, IRX1, ISLR2, ITGA8, KAT2B, KCNA2, KCNA4, KCNB2, KCNH1, KCNIP1, KCNJ2, KCNJ3, KCNK10, KCNK9, KCNMB2, KCNT1, KCTD16, KIDINS220, KIF26B, KLHL1, LGR5, LHX1, LHX2, LHX5, LMTK1, LRFN2, LRRC4C, LRRC7, LRRN3, MAPK10, MAPK8IP2, MDGA1, MEF2C, MEIS2, MESP1, MLN, MT3, MTSS1, MUC20, MYT1, NAPB, NCAM1, NCS1, NDP, NEFL, NEUROD1, NFIA, NKX2-2, NKX6-1, NLGN3, NME5, NMUR2, NNAT, NOG, NPNT, NPPA, NR2E1, NR4A2, NR4A3, NRCAM, NRG1, NRGN, NRP1, NRXN1, NSF, NSG2, NTN1, NTRK1, NTRK2, NTSR1, OLFM3, OMG, ONECUT2, OPRL1, OPRM1, PALM, PAX2, PAX3, PAX5, PAX6, PAX7, PCDH10, PCDH15, PCDH9, PCLO, PCP4, PDE1A, PDE4D, PIK3R1, PIK3R3, PIRT, PITX2, PLCXD3, PLXNA2, PODN, PPARG, PRKCE, PRKN, PROX1, PTGER3, PTPRN2, PTPRO, RAB3A, RELN, RGCC, RIMS1, RPH3A, S100B, S1PR1, SCN1A, SCN2A, SCN3B, SCN9A, SEMA6D, SEPTIN5, SERINC1, SEZ6L, SHANK1, SHH, SIX3, SKOR2, SLC12A5, SLC1A2, SLC1A3, SLC43A2, SLC4A10, SLC5A7, SLC6A1, SLC7A14, SLC7A4, SLC8A1, SLIT2, SMPD3, SNAP25, SNCA, SNPH, SOX1, SOX6, SPTBN4, SRCIN1, STOML1, STX1B, STXBP1, SYT1, SYT4, SYT7, TBX2, TENM2, TF, TFAP2A, TGFB2, TLR9, TMOD2, TRH, TRPM8, ULK2, UTS2, VAMP2, VWC2, VWC2L, WLS, WNT4, ZFHX3
Column: mmc2.xlsx-Table_S1A-Unnamed_21

Genes (286): ABCD2, ADCY7, ADCYAP1, ADRA1A, ADRA1B, AGTR2, AKAP6, ALK, AMPH, ANK2, APBA2, APBB1, APC2, APLP1, APOD, AQP8, ARRB1, ARRDC3, ASCL1, ASTN1, ATP1A3, ATP1B1, ATP2B2, ATP2B3, ATP6V0D2, ATP6V1B1, ATP6V1G2, BCL2, BLK, BTLA, C2CD4A, C5AR1, CACNA1C, CACNA1D, CACNA1E, CACNA1I, CACNG1, CACNG2, CACNG3, CACNG4, CADPS, CAMK2A, CARTPT, CBLN1, CD163, CDH11, CDH8, CDK5R1, CDK5R2, CDKN2D, CHRM1, CHRM2, CHRM5, CHRNA4, CHRNA6, CHRNB2, CHRNB3, CILP, CITED1, CLIC5, CLSTN3, CNGA3, CNGB1, CNIH2, CNR1, CNTN1, CNTN2, COL3A1, CPLX3, CPNE5, CRH, CRHR1, CTSS, DACH1, DDC, DGKI, DLK1, DLK2, DLL4, DRD1, DRD2, DRD5, ENC1, ENPP2, EPHB1, EPHB3, FAIM2, FAT4, FGF1, FGF13, FGF9, FOXA1, FZD1, GAB2, GABBR2, GABRA3, GABRB2, GABRG1, GABRR1, GABRR3, GAD1, GAP43, GATA3, GLRA2, GNAT3, GNG2, GPR52, GRIA1, GRIA2, GRIK1, GRIK2, GRIK4, GRIN1, GRIN2B, GRIN3A, GRM1, GRM3, GSX1, H2BC21, HCN2, HCRTR2, HPCA, HTR1E, IL1RAPL1, INPP4B, ISLR2, ITGA8, KAT2B, KCNA2, KCNA6, KCNB1, KCNB2, KCNIP4, KCNJ3, KCNK4, KCNQ3, KCTD16, KIDINS220, KIRREL3, LBX1, LDLRAD4, LHX1, LHX2, LMTK1, LMX1B, LRFN2, LRRC4C, LRRC7, LRRTM2, LSAMP, MAPK8IP2, MDGA2, MEIS1, MT3, MTSS1, MTTP, MUC20, MYH7, MYO5A, NCAM1, NCAM2, NDRG4, NEFL, NEURL1, NEUROD4, NFIX, NKX6-1, NLGN3, NNAT, NOG, NPAS4, NPNT, NPPA, NPR3, NR2E1, NR4A2, NRGN, NRP1, NRXN3, NSF, NSG1, NTN1, NTRK1, NTRK2, NTSR1, NYAP2, OMG, ONECUT2, OPRL1, OPRM1, OTP, PALM, PAX1, PAX2, PAX3, PAX6, PCDH17, PCP4, PDE11A, PDE1C, PDE4B, PIK3R3, PIRT, PITX2, PLCB1, PLXNA2, PLXNA4, POU3F2, PPARGC1A, PPFIA2, PRKN, PTCHD1, PTGER3, PTGFR, PTPRO, PTPRQ, RAB3A, RAPGEF4, RELN, RFX4, RGCC, RIMS1, ROBO2, RPE65, RSPO2, RYR3, SCN1A, SCN2A, SEMA3E, SEZ6, SHANK1, SHH, SHISA7, SIRT2, SIX3, SKOR2, SLC12A5, SLC17A8, SLC1A1, SLC1A2, SLC1A3, SLC1A4, SLC22A4, SLC24A4, SLC32A1, SLC40A1, SLC6A17, SLC7A9, SLC8A1, SLC8A3, SLCO1C1, SLIT1, SLIT2, SMPD1, SNAP25, SNCG, SNPH, SORCS2, SPTBN4, ST8SIA3, STX1B, STXBP1, SV2B, SV2C, SYBU, SYN1, SYNGR1, SYT7, TAC1, TAL1, TBX2, TENM1, TF, TFAP2A, TGFB2, TH, TMOD2, TRH, TRIM9, UCN, ULK2, UNC5C, UTS2, VAMP2, VAX2, ZEB2
Column: mmc2.xlsx-Table_S1A-Unnamed_22

Genes (275): ABCB11, ABCC9, ABCD2, ADCY8, ADCYAP1, ADRA1A, ADRA1B, AGTR2, AKAP6, ALK, ANK2, APBA1, APBB1, APLP1, APOD, AQP8, ARHGAP24, ARRB1, ASCL1, ATP1A3, ATP1B1, ATP2B2, ATP2B3, ATP6V1B1, ATP6V1G2, ATXN1, BCAN, BCL2, BRINP2, BRS3, BTLA, C5AR1, CA12, CACNA1C, CACNA1D, CACNA1E, CACNA1I, CACNG1, CACNG2, CACNG3, CACNG4, CADPS, CAMK2A, CAMK2B, CARTPT, CASQ2, CATSPERG, CBLN1, CD274, CD8A, CDH10, CDH12, CDK5R1, CHAT, CHRM2, CHRNA4, CHRNB2, CHRNB3, CITED1, CLCN4, CLIC5, CLSTN3, CNGA3, CNGB1, CNIH2, CNTN2, CNTN4, COL19A1, COL3A1, CPLX3, CPNE5, CPNE6, CRH, CRHBP, CRHR1, CXXC4, DCC, DCX, DDC, DGKI, DLG2, DLL4, DNAJC6, DNER, DOC2B, DRD1, DRD2, DRD5, DRGX, EMX2, EN1, ENC1, EPHB3, FAT4, FGF14, FGF9, FSCN2, FZD1, GABBR2, GABRA2, GABRA4, GABRG1, GABRG2, GABRR3, GAD2, GLRA1, GLRB, GNAZ, GPR37L1, GRIA1, GRIA2, GRIA4, GRIK2, GRIN1, GRIN2B, GRIN2C, GRIN3A, GRM3, GRM7, HCN2, HELT, HTR2A, HTR4, IRX5, ISLR2, KAT2B, KCNA2, KCNB1, KCNJ5, KCNK4, KCNK9, KCNS2, KCNT1, KIDINS220, KIF26B, LGR5, LHX1, LHX2, LHX5, LMTK1, LRFN2, LRRC4C, LRRC7, LYPD1, MT3, MUC20, MYO5A, NALCN, NCAM1, NEFL, NELL1, NEURL1, NEUROD1, NHLH1, NKX6-1, NLGN3, NNAT, NOG, NPAS4, NPNT, NPPA, NR2E1, NR4A2, NRCAM, NRG1, NRG3, NRGN, NRXN1, NSF, NTN1, NTRK2, NTSR1, NYAP2, OMG, OPN1SW, OPRM1, PALM, PAX2, PAX3, PAX5, PAX6, PAX7, PCDH15, PCP4, PCSK2, PDE1A, PDE4B, PDE4D, PITX2, PLCE1, PLXNA4, POU2F2, POU3F2, POU3F3, POU4F2, POU6F2, PPARG, PPARGC1A, PRDM8, PRKCE, PRKN, PROX1, PTGER3, PTPRO, RAB3A, RASGRF1, RELN, RFX4, RGCC, RHCE, RIMS1, RPE65, RPH3A, RXFP3, S1PR1, SCHIP1, SCN2A, SCN2B, SCN3B, SCN9A, SEMA3C, SEMA3E, SEPTIN5, SERINC1, SEZ6, SGCD, SHANK1, SHH, SHISA7, SIRT2, SIX2, SLC12A5, SLC16A6, SLC17A6, SLC17A8, SLC18A3, SLC1A2, SLC24A4, SLC43A2, SLC5A7, SLC6A5, SLC6A7, SLC7A14, SLC8A3, SLCO1C1, SLIT1, SLIT2, SLITRK6, SMARCD3, SNAP25, SNCA, SOX1, SOX14, SOX18, SOX6, SPTBN4, STOML1, STX1B, STXBP1, SYBU, SYNPR, SYT1, SYT7, TAC1, TBX2, TENM4, TFAP2B, TGFB2, TH, TNR, UCN, UNC5C, UNC79, UTS2, VAMP2
Column: mmc2.xlsx-Table_S1A-Unnamed_23

Genes (272): ABCB11, ABCD2, ADCYAP1, ADRA1A, AGTR2, AKAP6, ALB, ALK, AMPH, ANK2, APBA1, APBB1, APLP1, APOD, AQP8, ARHGDIG, ARRB1, ASCL1, ATP1A3, ATP2B2, ATP2B3, ATP6V0D2, ATP6V1B1, ATP6V1G2, ATXN1, BCL2, BEND6, BRINP2, C5AR1, CACNA1C, CACNA1D, CACNA1E, CACNA1I, CACNG1, CACNG2, CACNG3, CADPS, CALB2, CAMK2B, CASQ2, CBLN1, CDH11, CDH13, CDK5R1, CDKN2C, CHAT, CHRM1, CHRNA6, CHRNB2, CHRNB3, CITED1, CLIC5, CNGA3, CNIH2, CNR1, CNTN2, COL19A1, COL3A1, CPE, CPLX1, CPNE5, CPNE6, CRH, CRHBP, CRHR1, CRYGA, CSMD1, DBX1, DCC, DGKI, DLG2, DLL4, DMRTA2, DOC2B, DPP6, DRD1, DRD2, DRD5, DSCAM, EBF2, ENC1, EPHB1, EPS8, FABP7, FAT4, FGF1, FGF14, FSCN2, FZD1, GABRA6, GABRG2, GABRG3, GABRR3, GATA3, GLRA1, GLRA2, GNG2, GPM6A, GPR12, GPR37L1, GPR52, GRIA2, GRIA4, GRIK1, GRIK3, GRIN1, GRIN2B, GRIN3A, GRM5, GRM7, GSG1L, GSX1, HCN2, HCRT, HCRTR1, HTR2A, HTR3B, IGF1, IL33, INPP4B, ISLR2, ITGA8, KCNA2, KCNA3, KCNB2, KCNC1, KCNC4, KCNH3, KCNJ2, KCNK10, KCNK4, KCNMA1, KCNMB2, KCNT1, KIAA0319, KIDINS220, KIF26B, LBX1, LDLRAD4, LGR5, LHFPL5, LHX2, LHX5, LIN7B, LMTK1, LRRC4C, LRRN3, MAPK11, MDGA1, MESP1, MMP28, MOV10L1, MT3, MYO5A, MYT1, NALCN, NAPB, NBL1, NCAM1, NCAM2, NDRG4, NEURL1, NEUROD2, NEUROD6, NEUROG1, NKX2-2, NKX6-1, NLGN3, NNAT, NOG, NPAS3, NPNT, NPPA, NR2E1, NR4A2, NRCAM, NRG1, NRG3, NRP1, NRXN2, NSF, NTM, NTN1, NTRK1, NTRK2, NTSR1, OMG, P2RX6, PAK3, PAX2, PAX3, PAX6, PAX7, PDE1C, PDE4B, PDE4D, PIK3R3, PITX2, PLCE1, PLXNA2, PLXNA4, POU3F2, POU3F3, PRKN, PROX1, PTGER3, RAB27B, RAB3A, RAB3C, RASGRF1, RCAN1, RELN, RETREG1, ROBO2, RPH3A, RSPO2, RUFY3, RYR3, SCN1A, SCN2B, SCN3A, SEPTIN5, SEZ6, SEZ6L, SGCG, SGIP1, SH3GL2, SHANK1, SHH, SIRT2, SKOR2, SLC16A6, SLC17A8, SLC1A1, SLC1A2, SLC1A3, SLC5A1, SLC6A1, SLC6A5, SLC7A4, SLC9A6, SLIT2, SLITRK3, SMPD3, SNAP25, SNCA, SNCG, SORCS3, SOX18, SPARCL1, SPOCK1, SPTBN4, SYN1, SYNGR1, SYP, SYT1, SYT11, SYT13, SYT4, SYT7, TAC1, TGFB2, TH, TLR9, TLX3, TNR, ULK2, UNC5C, VAX2, VSX2, ZEB2, ZFHX3
Column: mmc2.xlsx-Table_S1A-Unnamed_24

Paper: PMC5236011 (part 1 of 14)
